Paper: PMC3100574
Gene lists read by software from the paper's tables and supplementary files (Rummagene). Names were converted to human gene symbols, whatever the organism studied; row order is not kept.

Column: JST2010-268589.nxml--Gene
Caption: the HUGO Gene Nomenclature Committee and includes the human, mouse, and rat orthologs [5] (**Table 1**)  Nomenclature of the human, mouse, and rat GIMAP genes and gene expression sitesGIMAP1GIMAP2GIMAP3GIMAP4GIMAP5GIMAP6GIMAP7GIMAP8GIMAP9aGIMAP10P
Genes (7): GIMAP1, GIMAP2, GIMAP4, GIMAP5, GIMAP6, GIMAP7, GIMAP8
